Source: Rummagene, which extracts columns of genes from supplementary tables. Genes are given as human symbols even where the study used another organism, and not in the table's order.

Genes (410): RORA, ID4, C3orf62, CIDEB, DIP2A, NPHS1, ADAMTS7, PTK7, TM4SF4, NEK9, C15orf40, AOC1, GPR151, NLRP11, HDAC9, ABCB4, PDE11A, IFRD2, C8A, RLF, PTCH1, OCA2, TRPC4AP, ACSBG1, CAV2, PIAS2, RGL3, PTPN11, TRIM58, SBK1, THSD4, ADAMTS14, RAPSN, TMC3, TP53I3, DNMT3A, LONP1, SH2B3, LPA, TM6SF2, ADAM19, DEF8, ZNF101, GRM5, SNAPC3, LSAMP, ARMC2, MYH2, GJA10, LIPT1, ZFAT, ACACB, CIMIP6, ULK3, ZHX3, SELENOH, AURKC, MAP2K5, PIEZO1, POMC, ADCY3, PCSK5, MCM8, EIF4E2, CSMD1, ADAM20, PDGFRA, PCSK9, COL6A1, ANK1, ADAMTS8, TRMU, BBS9, STC2, TENM4, PPT1, CDK5RAP1, PLA2G4C, ECT2, FAM227B, RRP8, EPX, MPL, HBEGF, ADRB2, PDE3B, CDH13, RSPO1, PRKN, CABP2, PTPRD, RSPH1, TSC2, PPIP5K2, NCAPG, PRDM16, FBXW12, SUCLG1, ECE2, AKT1S1, TP53AIP1, DNAJC24, TUBB1, OGFOD2, F5, CPNE7, ERI1, TRAFD1, ATXN2, HAP1, ADGRG6, PRPSAP1, APOB, ANAPC4, CD82, JAZF1, STAB1, DPYSL5, P2RY2, LIN28B, ENPEP, EPB41L4A, SPATA33, SLC22A1, GCKR, SEMA7A, BNC2, CCNI2, NOBOX, TMEM132B, SLC46A3, KIAA1755, VCAN, LINGO1, MMP25, CMYA5, HNF4A, NUBP2, THADA, ZNF660, PRTFDC1, SMARCA4, HDAC11, ADAMTSL4, STKLD1, KIF27, CASP8, ABCG5, SCN7A, RAB40B, PEX1, ACYP2, ABCG8, USP8, SMAD3, ABO, SERPINA1, PTPN22, LOXL4, EHHADH, VWF, ADAMTS17, PLEKHB2, LAMA2, ARMC6, CD248, MCL1, RHAG, MEAK7, ADH1B, NECTIN2, CASQ1, RBFOX1, TUBD1, SLFN14, CPZ, KANSL1, ZNF563, ZNF549, CELSR2, LPO, CTNNA2, AMZ1, SEC14L5, ABCC6, PKLR, FTO, CES5A, LCORL, TSHR, MACF1, CARNS1, THBS4, DELE1, DNM3, FBXW8, BLTP1, TMEM225B, SIX3, SMOX, WNT10A, OR2F1, TSNAXIP1, GEM, CYP1A2, PRMT6, ACAN, ABCA9, EIF4G1, TYR, HMSD, MST1R, MUC4, PDE6G, ACAP3, MADD, APOC1, C1QTNF6, RIOK3, ATP13A5, COL6A2, SLIT3, PIGU, ABCB6, PIK3AP1, LDLR, CYP2A7, WNK1, HTT, ADAMTS3, WNT7B, MAP3K4, KANK2, PAPLN, GMPR, MYEF2, TTN, IQCC, OR4D6, ZNF526, R3HDM1, SPTA1, HIP1R, MED31, MASP2, MTHFR, PITX1, PASK, EZH2, WDR31, LOXL1, KAZALD1, ANKRD11, ART1, KPNA3, TMEM91, SLC39A8, CRADD, OR6Y1, SOS2, SLC4A10, ATXN1, WIPF1, CARMIL1, TOMM40, APOE, MYBPC3, ABTB1, DCST1, KCNH2, ACKR1, CRISPLD2, ANGPTL6, JUP, MLPH, GPRC5D, THBS3, ZNF655, ATP10B, DALRD3, SPIRE2, MRPL39, FEZ2, CRACR2B, CARS2, CHRDL2, IL11, CYP1B1, ZMAT4, DBH, NPR1, SKI, CCDC66, PTPRN2, KRT76, PLEKHH2, COL4A4, TPD52, CNGB3, CHSY1, COL27A1, MC4R, RIN3, KLHDC10, PHC3, RNLS, CDC20B, NPNT, DUSP16, C1orf56, KLK12, MSRA, CLMN, SVOPL, TSLIG3C, SFTPB, DOCK3, CFAP43, RNF123, AXIN1, TFAP2D, PLEKHM2, CCNL2, CDK10, B4GALNT4, PGP, PLAUR, APOA5, ASPM, WWP2, UPB1, INO80D, FANCM, OBP2B, CASC3, SMPD4, OR10R2, ANGPTL7, CHRNB4, MARVELD2, KIAA0586, OR8I2, ELP1, OR2B11, MLXIP, EIF2B4, SLC10A2, USP29, PLCB3, GHSR, GYPB, TGM3, SCD5, PACC1, ANO7, LPP, GIPR, FBN2, WNT3, RPL13, FANCA, HUS1, MECOM, GGN, PLA2G2E, DENND4C, ABCA7, TCF4, BCAM, DPP4, ARHGAP17, PTGR1, SCGB1C1, XYLB, MOGAT1, LCT, HSD17B12, LRP5, ADAMTS19, TSPAN9, NCOA1, HYAL1, APOH, IGF1R, CLCN1, AURKAIP1, SH3TC1, ERN2, QTMAN, MAP1A, ADAMTSL3, ENPP2, TIMM8B, NEB, ASH1L, USP2, KALRN, PLD2, ANKDD1B, PAPPA, PRKAG1, PTPRH, HYAL3, PAM, SLC39A13, UQCC1, NOB1, RPUSD3, POR, PGAP6
Column: 41467_2019_11953_MOESM6_ESM.xlsx-Supplementary_Data_2-Gene
Caption: PCA plots show the projection of phenotypes and variants onto DeGAs latent components. (Fig. **2**)  Supplementary Data 2

Paper: PMC6731283
